Paper: PMC6420573
Gene lists read by software from the paper's tables and supplementary files (Rummagene). Names were converted to human gene symbols, whatever the organism studied; row order is not kept.

Column: 42003_2019_351_MOESM3_ESM.xlsx-Figure_5-Figure_5
Caption: All source data underlying the graphs presented in the main figures are available as **Supplementary Data**  Supplementary Data 1
Genes (46): ARX BHLHA15 CDX2 CPA1 FOXA1 FOXA2 FOXA3 FOXO1 GATA4 GATA6 GLIS3 HES1 HHEX HNF1A HNF1B HNF4A INSM1 ISL1 LMX1A MAF MAFA MAFB MNX1 MYCL NANOG NES NEUROD1 NKX2-2 NKX3-2 NKX6-1 NKX6-2 ONECUT1 PAX2 PAX4 PAX6 PDX1 POU3F4 POU5F1 PTF1A RBPJ RBPJL RFX6 SOX17 SOX4 SOX9 TCF7L2
